Paper: PMC4109627
Source: Rummagene, which extracts columns of genes from supplementary tables. Genes are given as human symbols even where the study used another organism, and not in the table's order.

Column: v1.xml-Table_1-Mutated_Genes
Genes (10): ALDH18A1, ATP6V0A2, ATP7A, ELN, FBLN5, GORAB, LTBP4, PYCR1, RIN2, SLC2A10
